Gene lists read by software from the paper's tables and supplementary files (Rummagene). Names were converted to human gene symbols, whatever the organism studied; row order is not kept.

Genes (1487): ZNF439, CD3E, HLA-DQB2, NDUFA8, GPM6A, TMIGD3, SPEF1, PRKCQ, SAMD9, KDM5D, CD163L1, HERC5, LEAP2, COBL, NDUFB4, TTC21A, DYNLRB2, ZNF280D, ACSM2B, PI3, ACTMAP, CREB5, SMIM35, KRT17, MC1R, EHF, TDRD9, LCK, MAP6, MAK, EMC6, RHAG, RPS17, SPATA31G1, LHPP, NPIPA9, MDP1, SH3D19, NLRP6, H2AC7, H4C15, MBIP, FCGR1A, BCAM, C1orf105, H2AC13, SPDYE17, POLR2J2, KATNAL2, DRC3, MED31, ZNF474, TOMM5, ABI3BP, CMPK2, ITGA2, TAS2R40, GTF3C6, LAMA5, MIA, SLC23A1, RAMAC, SCUBE2, RHD, C9orf153, ZRANB1, KRT15, CES4A, MYO15A, SORBS2, ETNPPL, ANKK1, UAP1L1, ESF1, SLC22A25, CIMIP2B, THNSL2, CD58, SERPINA3, TACR2, H2BC12, FOXA1, GLYATL1, WASHC3, PRR29, PTPRF, IQCF3, CD69, LOXHD1, INSL3, HCAR3, RGR, ZFP91, NUDT13, SLAMF7, TDRD6, SEPSECS, BEAN1, LMNTD1, SDHB, RASA2, CCL3, PRPF18, RAP1A, IL33R, MAP9, H2AC16, PLG, HSF4, HNF4G, MT1H, RARRES1, TTYH2, MRPL13, MOSPD2, NME8, ASGR1, ASPN, ANKDD1B, MCTP1, MBNL3, PSMA4, SMARCD3, CFAP57, SH3BGRL, UBLCP1, UXT, PRELID3B, RBPMS, PLXNB1, RIOK2, WFDC12, GPN1, E2F8, NNMT, VWA3A, C1orf116, ZDHHC1, KBTBD8, MNAT1, TMEM266, LYPD6B, DAPL1, GARIN2, MT-ATP8, COMP, VBP1, RSPH1, GNG10, KCNH7, SLC25A17, MRPL2, ANKRD40CL, NRSN1, SPINK1, USP2, TNNT3, TRPC6, DNAH10, DDX3Y, CYP17A1, C6orf118, KCNK7, SCN2A, MAP2K4, UTS2, KCNRG, AIM2, EMB, KCNH3, GLO1, CLDN10, IL1RN, NARS2, UFL1, BEND2, SPR, CCDC34, ATL1, MS4A8, TREML1, MMP10, TTLL9, CCR7, CEP170B, C4orf33, CHMP5, PPP1R3E, RCHY1, ATP2C2, ZSCAN32, ING3, CXCL8, ESD, CCDC190, GBP5, CISD1, CDH8, MAP1B, HORMAD1, THAP9, RECQL, CFAP99, CCDC187, IQCF1, CCR2, CFAP141, MT1G, PCMTD2, ZNF761, ADARB2, ZNF676, TIA1, HTN3, SPP2, AHNAK2, ADK, MT-ND3, CRACDL, BEST2, EYA4, KLRC1, MRPL58, TIMM8B, TXK, SLC4A9, UBE2B, MYH7B, TEKTIP1, MRPL45, PLGLB1, BCL2A1, ABI1, TMEM125, BEND7, SLC12A1, H3C11, GSDMC, C13orf42, SLC6A20, CKS2, CARD16, NSG1, BACE2, GALNT12, CACNA1D, NPR2, OLAH, MLANA, RNASE10, IFIT3, AGPS, NAT1, ANKRA2, DYNC2I2, DCUN1D1, MT-ATP6, CLEC1B, LECT2, TSPAN16, IL7, SNRPE, TACSTD2, LIPT1, ADGRB1, SDK2, CLEC4D, H3C3, POLR2K, IFNK, LRRC46, C12orf60, SLC9A3, SMN2, P2RY11, HP, SPDYE2, SAA4, CFAP210, NEDD1, MT-CO1, MT2A, PADI4, RIMS1, NPAS3, NSMAF, TRIP13, F8A3, SLC27A2, CD86, ASTL, IGLL5, SLC44A4, DONSON, COQ9, SPRR1B, CAAP1, ASB9, GSTM1, GMNN, CCDC40, PROSER2, RPS10-NUDT3, ZNF680, FRRS1L, ORC3, CBLN2, BEX4, CROCC2, CLEC12B, F8A1, SCN1A, DUOXA1, PKIB, ZNF583, PRR4, CD274, ZNF593, NFXL1, TNFSF15, CSNK1A1L, GRM7, SEC61B, DERPC, USP43, ZNF579, PRH1, OOSP4B, PRB4, CSE1L, BAD, NDRG3, TMEM119, MRPL37, REPS2, SPRR2D, ARHGAP42, H3C1, ENDOG, PRR33, GJB6, SYNGAP1, H4C3, SIK1, CES1, COL13A1, MYO5C, FGF1, WFDC2, DYNLT5, IFITM2, H2BC7, ALAS2, SNX10, GPR141, KIAA1217, IDO1, CCL24, ZNF608, SPRR2A, HCAR2, ARGFX, MROH7, GK, TTC29, CCL7, PACRG, SLC4A10, TBC1D3L, ZBTB22, GDPD4, CFAP144, MAGOH, AGRN, PLEKHG7, ALOX15, KCTD17, ANXA13, IFTAP, SIGLEC14, COPS9, ZNF233, MACROD1, RPL37, TOP6BL, MRPL33, GPR18, ALDH1A2, PHKG1, PLGRKT, TTLL7, OR14J1, CSNK1G3, MGAM, CFTR, SNED1, IGFBP2, GPCPD1, EIF3CL, SAMSN1, DDR1, NIPSNAP3A, SLC6A9, NDUFB6, GCSAM, FUT7, LGR4, TLR4, ASAP3, TRPA1, TSHR, TP73, CXCL6, MT-CO2, OR2L3, ID2, FSTL1, NDUFA12, TEDC1, MXRA8, GTF2IRD1, MMP1, CYP2C9, TIMM10, TSFM, PZP, SPATA1, S100A2, TNFAIP6, MEGF6, DNAJB9, CD96, C3orf52, SERPINI2, PIK3R2, ELF3, SHOC1, DENND6B, GPBP1, USP18, LAMC2, GSTA1, CFAP100, IGF2BP1, PNPLA8, CWC15, IQUB, MRPL39, CCL2, PSMA2, SLC2A9, NCR3LG1, PIBF1, ZCWPW2, PTMS, NXT2, CCDC61, CHIT1, TMEM256, MAOA, PLA2G4A, SLC22A1, RPL34, NT5C3A, GALNT13, SNTG1, GLB1L, DUOX2, ADGRE3, NGDN, MTRES1, UTY, HLTF, ZNF222, GSTA2, ENKUR, SPA17, ZNF98, LRGUK, CISH, DTHD1, DHRS4, TREX1, MNDA, MRPS31, PROK2, MYL12B, IL17RE, SPDL1, PTGDS, COMMD8, MT-ND1, WDR12, PRR15, ATG5, TSNAXIP1, UQCR10, DNAH9, CCDC169, SRRM4, SLC5A3, CFAP97D2, FAXDC2, TREML4, ADGRG3, MPC1, ECRG4, UCHL1, SGPP2, SOD2, GMDS, LIMD2, SNX32, DNAAF11, FABP4, ORMDL1, RAMP3, AGAP1, PGLYRP1, LOC107983987, TPT1, ARB2A, ITIH4, TCN1, H2BC4, RND3, TMEM182, VPS29, HIF3A, DAAM2, S100A12, AANAT, C1D, CCL15, LYPLAL1, SPDYE1, PROM1, APLP1, ESPN, C18orf21, MUC13, AUH, CLBA1, NECAB2, C5orf58, PRDX4, CTCFL, SDHAF3, CYP4B1, WFDC3, RGS18, IL23A, ZNF721, CRYZ, CHI3L1, MTERF3, CASP3, COBLL1, CXCR1, TMSB4X, AS3MT, NDUFV2, ARHGAP39, CNGB3, DYNC1I1, CASP1, MFGE8, CDA, IFITM1, TSPAN10, REEP2, ISG15, PSTPIP2, LSAMP, CXCL10, PPP6C, TIMM23, PINX1, MBOAT2, CLDN16, CR1L, TNFSF8, SPRR2E, NDUFB3, SELL, RMDN3, IDUA, CNGB1, THYN1, TBPL1, ZNF92, C12orf76, ART1, APOBEC3B, VNN1, CATSPERB, PSMC2, PLAAT2, FBXO24, SH3RF2, PPP2R3C, LRRIQ1, IL31RA, CLEC4A, ATP5PB, CCL4L2, ABCC2, GNG5, TUSC3, NELL2, ZUP1, KRT13, TLR10, OPRM1, CDC26, ANKRD18A, PCDH1, AKR1C1, OR6Y1, SPMIP2, GDPD5, ATP5MK, VWA7, PLSCR2, MRPL16, NTNG2, NFU1, DPPA3, BOLA3, CIMAP3, EYA2, EIF4EBP3, ZBTB32, SIX4, PLEKHS1, ZMYND10, CCN2, EVI2A, RPL24, MT1F, ARHGAP15, CFAP46, ROPN1L, RTKN, CENPX, SERPINB2, H2BC11, APOA2, CAPSL, CNBD1, CNKSR1, CFAP126, NFE2L3, SMIM22, GLDC, SPAAR, AK6, PTGES3L, TRABD2A, TEX35, SFTPC, GPR174, TAF9B, NFE2, SEMA6D, SLC22A9, MEGF11, H2AC4, PSG2, CENPM, TLE2, VPS26A, CELA2A, SERPINB3, FANCD2OS, UBE2E1, HAMP, FRMPD2, SKIC8, ST6GALNAC2, THAP2, GOLGA8N, ASXL3, GON7, SPAG6, MT-ND2, CST7, S100A14, SERPINB4, CHN2, ELP3, H2AC14, PKD2L2, PLK2, NTN4, ADGRL1, ADGRD2, AGR2, AQP7, ZNF146, PPID, FZD6, KRT6A, ENPP4, OLIG1, KPNA7, ATP6V1C1, RAMP1, CCL4, HMOX1, FA2H, ADAMDEC1, GOLGA6L22, THAP1, SIGLEC5, MISP, MAPK15, MAGI2, RSPH10B2, LY6G6C, EID3, RHPN2, WDR38, MXD3, SIRPD, UBTD2, EPB41L1, RGPD2, SLC1A1, RPL36AL, BPGM, HPGD, KRT5, LIMS3, FAM227B, H4C9, SPACA7, PRSS12, ANKFN1, AOAH, TTLL10, CSMD3, ALDH3A1, CTH, TVP23A, RPL3L, SNAI1, GNRH1, IL6, ZNF770, CEP15, DNAI1, ISYNA1, SLC4A11, SAMD13, CR2, PATE2, EBI3, ZNF841, NOP16, DUSP16, DNAI2, SLC2A8, CFAP73, BPIFA1, CFAP61, TMPRSS11B, IRAK1BP1, PIP, CEACAM4, CBLIF, SNAPIN, SKA3, TSPAN2, MEIG1, DNAJC27, ARHGEF33, CDC42EP5, SAXO4, GPR162, APOD, TSPAN1, MS4A6E, ARG1, GRIN3B, MYH14, S100A1, MYOM3, PFDN2, TMEM44, IPO11, PLEKHA7, CHRNA2, CEP162, ANKRD36C, CALHM6, PINLYP, DEGS2, ELF1, ZDHHC11B, ORM1, DGKQ, WFDC11, XRN2, CMTM2, COXFA4L3, C1orf87, ZBBX, ITGB3BP, SRR, ACSM2A, PTP4A3, TMT1B, AHI1, CCDC28A, MT-ND4L, H4C11, EPCAM, UBE2C, ITGB7, C5, C11orf16, BLTP1, DNAAF3, MS4A2, IZUMO2, HES4, CFAP47, RAB1A, PDE4B, S100A13, AFF2, SHC4, NEIL3, BIK, LILRA4, TEAD1, ARMH2, H3C7, DEFB4A, KRT19, PLXNB2, TM4SF1, C4BPA, CHCHD1, HSPA14, RPL22L1, EFEMP1, TEN1, KCNK1, MT-CO3, SPATA18, ADGRA3, DMBT1, ZNF410, EDN1, FBXO16, LMNA, EED, CSF3, TRIAP1, SMIM11, UPK3BL2, C21orf58, UPF3B, TNFRSF10C, IDNK, FAP, TSPAN32, ANTKMT, COX7A1, CFAP206, MLF1, PTTG1, DEFA1, MPIG6B, PKP3, GK3, PLAC9, AP1S1, SIRAL1, MT1E, CARD6, TBC1D23, MPP7, H3C12, PTPRT, HBA2, LRRC69, BRDT, RBP4, CCDC28B, CLEC9A, RASSF7, EMC9, FAM216B, ZNF420, MSMB, LPO, TRNP1, TGM1, RTL8A, H2AC19, P2RY13, UNC5A, UBXN10, COLEC11, MPHOSPH6, UPK3B, FAAP20, TMEM176B, CACNG6, RBMS3, LOXL2, EIF1AY, SYCP1, TMEM126A, ABLIM3, ADGRL2, HBB, CCNT1, CFAP96, CFAP276, ADGRL4, RGSL1, CLPS, GHRL, MFAP5, NIPAL4, DRC1, EPHA2, SCGB3A1, RPS15A, PRSS48, MMADHC, BICDL2, NBN, C12orf57, RAB3IL1, CCL8, NEU4, H1-2, KLK2, CCDC74B, GPR65, IQCH, FBXO17, LYSMD3, CNDP1, ZNF524, C11orf65, ARMH1, ADAMTS2, C9orf72, TGFBR3, HBA1, CLEC17A, CKB, RDM1, HES2, GNG2, CEBPZ, TMEM216, DNALI1, ODAD1, PIGQ, NEURL1, CTLA4, TNC, FCRL3, CXCR4, GCHFR, NKG7, SLC10A1, SCYL2, SRBD1, RPA2, RPH3A, SEC31B, CLDN4, HEY1, CELA3B, CDKN2AIP, CFAP20, SDHAF4, NEB, NUDT4B, IL1A, RSPH4A, EPPK1, H4C6, ZNF726, CAPS, TIGD6, LRRC17, REXO5, INSL6, ADAMTS16, VAMP7, BCAR3, MEIS1, CAVIN3, IFI44, EVA1B, MCEE, TAMALIN, PP2D1, CD48, GALNT18, NAIP, HIGD1C, USF3, HDHD2, RASGRP4, TFEC, CNIH1, OBSCN, ARSL, CFAP95, C6, GRIA1, CCDC126, PTPRU, IQCB1, HACL1, LAMA2, ABHD6, SCGB1A1, PRDM7, NANOS3, LCN2, NCR1, MORN5, RIPOR3, COX7C, CCRL2, MYO5B, ZNF569, MCAM, MTM1, JAM2, CHL1, CLDN3, HLA-DQA2, KRT7, LMNTD2, POU5F2, VNN2, MPZL2, SUCNR1, LRRC70, PPCDC, CDH19, H2BC10, TMEM38B, AKAP14, H4C4, AQP3, TTC9C, APOC2, ZNF528, TMEM190, EAF2, CD72, H2AC17, GCNT7, SPNS2, LAMTOR2, MRPL47, KCNJ15, GPR171, CSF3R, ZNF695, OXCT1, LY96, TIFA, PIH1D2, TLR8, CFAP91, MAGOHB, FASTKD3, SH3GLB1, ETFRF1, LAIR2, NAV2, ZFPM2, HCFC2, KMT5C, H2AC8, CRISPLD1, SUMO4, DBF4, PFAS, MUC16, TSPAN15, UCHL3, S100A9, H2BC17, CFAP90, B4GALNT3, LACTB2, SAA2, TARS3, USP50, MPP4, PRKG1, OLR1, HSPA13, MORN2, FAM81B, H2BC5, RPS4Y1, CDHR3, PPIAL4H, ITGAD, DNAJC18, EPHX2, EAPP, SF3B6, CDC14C, TSLIG3A, PLTP, PVRIG, TMC5, CCDC134, NOTCH2NLB, SLC22A23, ANGEL1, ITGA7, SLX1B, GDPD3, CD24, ISCU, HINT2, DNAH5, PROX2, SEMA3E, CHRNA7, H2BC14, FCER1G, GALNT15, VMO1, DLX6, CHRNB4, TAGAP, CLEC12A, GNAT2, CXorf65, PBX4, ZNF345, TSPAN8, ADGRE1, LCN12, F13A1, KDELR3, SHBG, H1-3, FNDC9, SLC12A5, SPAG4, FCGBP, EIF1B, SEC61G, SENP7, H2AC18, PIWIL4, SPAG5, EXTL2, DERA, CFAP65, GOLGA7, PRIMPOL, OR2F1, FUT1, PLS1, NUDT16L1, CD22, IFIT2, C1QTNF7, SBSPON, CLNS1A, IL33, JMJD7, RMI2, RIMBP3C, RCCD1, FANCL, DMKN, LIPN, NPDC1, COL18A1, COPS3, USO1, MUCL1, WDR75, IGFBP3, HLA-DRB5, RANBP17, RNASE6, IMMP2L, RHPN1, AMZ1, C22orf15, PSCA, GPLD1, PODNL1, TPPP3, PASK, GOLGA5, GAPT, EGLN3, EMC2, GLYAT, SYT8, DNAI3, GPRC5A, ARL2BP, TRPV4, IMPACT, MTIF3, SAA1, SLF1, CCL3L3, RAB25, DPY19L2, SPATA31A7, LMNB1, BTG4, FASTKD1, TXN, LRIG3, SLAMF1, CRLF2, TTR, PIERCE1, IFIT5, CAPZA1, DUX4, AKR1C4, ERH, FAM209A, CCNE2, CFAP157, ORM2, DNAAF6, ADGB, SPTBN5, RP1L1, KCNH1, PTCH2, MS4A14, PRODH, NECTIN4, SCN7A, PTGDR, PDE7B, LRRC43, S100A8, B2M, SELENOP, STAC, THOC7, KIZ, GLI1, PAX9, KCNN2, LRRC10B, ARL4A, SLC16A6, SATL1, CCDC60, PRICKLE1, CASP4, IFT52, ASS1, RGS1, ZNF782, ACYP1, CCL20, H3-3A, MMP8, PCSK5, LYSET, NDUFS4, ALDH1A3, B9D1, KYAT3, RIC3, NBPF12, ZDHHC11, TXNDC17, CR1, ZC3H12C, CACNA1E, PON2, ST18, TIMM9, BLM, C19orf38, SMAD1, SEMA6A, RIGI, PLCB4, SPINK9, AKAP19, SERPINB5, RGS2, YBX2, MED4, SFTPA2, CD37, UFSP2, MDH1B, MMP25, PTGS2, GZMB, ZNF585B, GNAT1, PLB1, H2AC12, RBIS, WDR74, NUDT21, ANKRD65, SS18L2, LANCL1, DZIP1L, IGFBP5, PDZD11, WFS1, ARHGAP12, SPDYE9, CYP11A1, DUSP14, SLC25A27, H2AC6, OSMR, PPEF2, SPRR3, EMCN, MARCHF10, MOBP, SDCBP, FFAR3, MMP12, BCAS2, TMPRSS2, TKTL1, EDDM13, ZFY, TREM2, ZNF615, ACOT8, FCGR3B, CCDC78, LAMTOR3, AURKA, TCEAL8, CCNO, CROCC, CFAP74, KMO, IL18RAP, IL1B, HAS1, SELENOT, SH2D6, FAM153A, VTA1, GDPD1, EFHD1, CATSPERD, UTS2B, MSH5, MRC1, TERB2, MZB1, KNDC1, TRIM29, ACOD1, CCN1, CSTA, INSIG2, CCDC59, GP6, TENM4, MOSPD1, TSGA10, CIBAR2, SPRR1A, NRAS, ZNF354A, TLCD4, MAGI1, MAL, ACKR3, RPL39, GPHN, RETN, FBLN5, CTSK, TXNDC9, PDZK1IP1, GTF2B, SPAG17, RSAD2, KCNAB3, DPCD, DRD4, TEKT1, PCDH7, MUC4, C19orf33, CLDN1, RASL10B, GPHRA, ZDHHC19, DDX50, AGR3, PDP2, H2BC13, ABITRAM, PRPH, ZNF442, PTEN, ANKRD36B, RNF32, DDX60, TRIM31, SMTNL1, ZNF830, CLEC4E, USP29, GVQW3, STOML3, CXCR2, RERG, LRRC27, BAALC, TMC1, CABCOCO1, PLGLB2, ITGB3, ECT2L, POLR1F, SLC9C2, TCEAL9, CD164L2, CNTNAP1, TAF9, FANK1, NANOGP8, RNASE2, PTPRK, BEST4, CTXN1, PSMA1, SAXO2, HSD11B2, CDHR4, ANKRD18B, CXCL5, XPA, BCAR1, TMEM154, POP4, SPDYA, NUDT2, PRSS22, CAPN8, SPC25, SLC17A9, SYPL1, S100P, LRRC74B, TMEM71, RCVRN, GPR84, ATAD1, UAP1, H3C4, CLHC1, IKZF2, SPTBN2, LARGE1, ART3, GPC1
Column: 13054_2024_4956_MOESM6_ESM.xlsx-S4_-_WGNCA_Module_membership-genes

Paper: PMC11134653
